Paper: PMC9752097
Source: Rummagene, which extracts columns of genes from supplementary tables. Genes are given as human symbols even where the study used another organism, and not in the table's order.

Column: Table_2.docx-0-DE-NRGs
Caption: the 137 NRGs we collected, 16 DE-NRGs were finally obtained ( Figure 2B , **Table S2**)  Click here for additional data file
Genes (16): CCL2, CCL3, CEBPB, CXCL1, CXCL2, CXCL8, DNAJB1, IL6, IRF1, KLF2, LDLR, NFIL3, NFKBIA, SGK1, SOCS3, TNFAIP3

Column: Table_1.docx-0-Gene_symbol
Caption: subsequent analysis. The NRGs included in this study were collected from previous studies ( **Table S1**)  Click here for additional data file
Genes (132): ACTB, ACTG1, ACTN1, ACTN4, AKT1, AKT2, ARPIN, ATG7, AZU1, C3, C3AR1, C5AR1, CAMP, CARD11, CASP1, CAT, CCDC25, CCL2, CCL3, CCL4, CCL5, CD177, CD274, CD44, CEBPB, CFTR, CLEC4E, CLEC6A, CLEC7A, CSF3, CTSC, CTSG, CXCL1, CXCL2, CXCL8, CXCR4, CYBB, DEFA3, DNAJB1, DNASE1, ELANE, ENO1, ENTPD4, F2RL2, F3, FCAR, FCGR2B, FGL2, GPBAR1, GSDMD, H2AX, HIF1A, HMGB1, HRG, IL12A, IL17A, IL1B, IL33, IL33R, IL36RN, IL5, IL6, ILK, IRAK4, IRF1, ITGAM, ITGB1, ITGB2, KCNN3, KLF2, KRT10, LCP1, LDLR, LPAR3, LTF, LYZ, MAPK1, MAPK14, MAPK3, MAPK7, MCOLN3, MFN1, MFN2, MMP9, MNDA, MPO, MTOR, MYD88, MYH9, NFE2L2, NFIL3, NFKBIA, NLRP3, NOX4, OPA1, ORAI1, P2RX1, PADI4, PARVB, PF4, PIK3CA, PKM, PROCR, PRTN3, PTAFR, RIPK1, RIPK3, S100A12, S100A8, S100A9, S1PR2, SELP, SELPLG, SGK1, SIGLEC14, SOCS3, SPP1, SRC, STAT3, SUCNR1, SYK, TICAM1, TIMP1, TKT, TLR2, TLR4, TLR7, TLR8, TLR9, TNF, TNFAIP3, WASL

Column: Table_1.docx-0-Ensembl
Caption: subsequent analysis. The NRGs included in this study were collected from previous studies ( **Table S1**)  Click here for additional data file
Genes (130): ACTB, ACTG1, ACTN1, ACTN4, AKT1, AKT2, ARPIN, ATG7, AZU1, C3, C3AR1, C5AR1, CAMP, CARD11, CASP1, CAT, CCDC25, CCL2, CCL3, CCL4, CCL5, CD177, CD274, CD44, CEBPB, CFTR, CLEC4E, CLEC6A, CLEC7A, CSF3, CTSC, CTSG, CXCL1, CXCL2, CXCL8, CXCR4, CYBB, DEFA3, DNAJB1, ELANE, ENO1, ENTPD4, F2RL2, F3, FCAR, FCGR2B, FGL2, GPBAR1, GSDMD, H2AX, HIF1A, HMGB1, HRG, IL12A, IL17A, IL1B, IL33, IL33R, IL36RN, IL5, IL6, ILK, IRAK4, IRF1, ITGAM, ITGB1, ITGB2, KCNN3, KLF2, KRT10, LCP1, LDLR, LPAR3, LTF, LYZ, MAPK1, MAPK14, MAPK3, MAPK7, MCOLN3, MFN1, MFN2, MMP9, MNDA, MPO, MTOR, MYD88, MYH9, NFE2L2, NFIL3, NFKBIA, NLRP3, NOX4, OPA1, P2RX1, PADI4, PARVB, PF4, PIK3CA, PKM, PROCR, PRTN3, PTAFR, RIPK1, RIPK3, S100A12, S100A8, S100A9, S1PR2, SELP, SELPLG, SGK1, SIGLEC14, SOCS3, SPP1, SRC, STAT3, SUCNR1, SYK, TICAM1, TIMP1, TKT, TLR2, TLR4, TLR7, TLR8, TLR9, TNF, TNFAIP3, WASL

Column: Table_3.docx-0-RF
Caption: the SVM-RFE algorithm, we finally obtained 8 DGF-related hub NRGs ( Figure 5E ; **Table S3**)  Click here for additional data file
Genes (10): CCL2, CEBPB, CXCL2, CXCL8, DNAJB1, IL6, NFIL3, NFKBIA, SGK1, SOCS3

Column: Table_3.docx-0-SVM-RFE
Caption: the SVM-RFE algorithm, we finally obtained 8 DGF-related hub NRGs ( Figure 5E ; **Table S3**)  Click here for additional data file
Genes (9): CEBPB, CXCL1, CXCL2, CXCL8, DNAJB1, IL6, NFIL3, NFKBIA, SGK1
